Paper: PMC9578252
Gene lists read by software from the paper's tables and supplementary files (Rummagene). Names were converted to human gene symbols, whatever the organism studied; row order is not kept.

Column: DataSheet1.CSV--Unnamed_0
Caption: Click here for additional data file
Genes (306): AR, ARID3A, ARNT, ARNT2, ATF1, ATF2, ATF3, ATF5, ATF6, BACH1, BACH2, BCL11A, BCL6, BCLAF1, BHLHE40, BRF1, BRF2, CD59, CEBPB, CEBPG, CEBPZ, CFL2, CNOT3, CPEB1, CPSF4, CREB1, CREB3, CREB3L1, CREB3L2, CREB3L4, CREB5, CREM, CTCF, CUX1, DBP, DDIT3, DEAF1, DLX1, DLX2, DLX4, DLX5, DMAP1, DNMT3A, E2F1, E2F4, E2F6, EGR1, EGR2, EGR3, EIF5A2, ELF4, ELK1, ELK4, EP300, ERF, ERG, ESRRA, ESRRG, ETS1, ETS2, ETV3, ETV5, ETV6, FBXL19, FLI1, FOS, FOXC1, FOXD1, FOXF2, FOXJ2, FOXK1, FOXN2, FOXN3, FOXO1, FOXO3, FOXO4, FOXO6, FOXP1, GABPA, GABPB1, GMEB1, GMEB2, GOT1, GSC, GTF3C2, HCFC1, HES5, HES7, HESX1, HEYL, HINFP, HOXD3, HOXD8, HOXD9, HSF1, IKZF2, IRF1, IRF2, IRF3, IRF7, IRX1, JDP2, JUN, JUND, KDM5A, KLF12, KLF16, KLF2, KLF3, KLF5, KLF7, KLF8, LEF1, LHX4, LHX8, LRRFIP1, MAFB, MAFG, MAFK, MAX, MAZ, MBD2, MEF2A, MEF2C, MEF2D, MIOS, MLXIP, MNT, MSX1, MTA3, MXD4, MXI1, MYBL1, MYC, MYEF2, NFAT5, NFATC1, NFATC2, NFATC3, NFATC4, NFE2L1, NFE2L2, NFE2L3, NFIC, NFKB1, NFKB2, NFYA, NFYB, NKX2-8, NKX3-1, NMI, NPAS2, NR1D1, NR1D2, NR1H3, NR2C1, NR2C2, NR2F6, NR3C1, NRF1, ODC1, PATZ1, PBX3, PHF8, PKNOX1, PML, POLR2A, POLR3A, POU2F1, RAD21, RARB, RARG, RBBP5, RCOR1, REL, RELA, RELB, REST, RFX1, RFX5, RFX7, RORA, RREB1, RXRA, SALL2, SALL4, SAP30, SIN3A, SIRT6, SMAD1, SMAD3, SMAD5, SMAD9, SMARCA4, SMARCC1, SNAI1, SNAPC4, SOX12, SOX15, SOX17, SOX18, SOX9, SP1, SP2, SP3, SP4, SP6, SREBF1, SREBF2, SRF, STAT1, STAT5B, SUPT20H, SUZ12, TAF1, TAF1A, TAF7, TBL1XR1, TBP, TBX2, TBX3, TBX6, TCF12, TCF4, TCF7, TEF, TF, TFAP2A, TFAP2B, TFCP2, TFE3, TGIF1, TGIF2, THAP1, THAP11, THRB, TIA1, TOPORS, TP63, TRIM28, TRIM66, TRPS1, UQCRB, USF1, USF2, VDR, XBP1, XRCC4, YBX1, YY1, ZBTB14, ZBTB45, ZBTB7A, ZBTB7B, ZEB1, ZFP1, ZFX, ZKSCAN3, ZNF121, ZNF140, ZNF143, ZNF16, ZNF189, ZNF202, ZNF219, ZNF221, ZNF263, ZNF267, ZNF274, ZNF281, ZNF319, ZNF335, ZNF35, ZNF358, ZNF37A, ZNF384, ZNF408, ZNF429, ZNF444, ZNF449, ZNF468, ZNF48, ZNF484, ZNF493, ZNF502, ZNF513, ZNF530, ZNF569, ZNF579, ZNF620, ZNF629, ZNF649, ZNF674, ZNF697, ZNF727, ZNF740, ZNF75D, ZNF76, ZNF778, ZNF8, ZNF805, ZNF829, ZNF92, ZSCAN1, ZSCAN9, ZXDB

Column: DataSheet2.CSV--Unnamed_0
Caption: Click here for additional data file
Genes (256): AHRR, ARID5B, ARNT2, ATF2, ATF3, ATF4, ATF5, BACH1, BATF3, BCL11A, BCL3, BCLAF1, BDP1, BHLHE40, BMAL2, CAT, CD59, CEBPA, CEBPB, CEBPD, CHD1, CREB1, CREB3L1, CREB3L2, CREB5, CREM, CRX, CTCF, CUX1, DBP, DLX1, DLX3, DLX6, E2F1, E2F2, E2F3, E2F6, EGR1, EGR3, ELF1, ELF3, ELF4, ELK1, ELK4, EP300, EPAS1, ESRRA, ESRRG, ETS1, ETS2, ETV2, ETV4, ETV5, EVX1, EZH2, FANK1, FOS, FOSB, FOSL1, FOXA3, FOXC1, FOXC2, FOXF2, FOXJ2, FOXK1, FOXK2, FOXM1, FOXN2, FOXN3, FOXO1, FOXO6, FOXP2, FOXP4, FOXQ1, GABPA, GATA2, GATA6, GLIS1, GLIS2, GMEB2, GTF2F1, GTF2IRD1, HDAC2, HES2, HES6, HESX1, HIC1, HIC2, HIVEP2, HMBOX1, HMGB1, HOXA10, HOXA13, HSF2, IKZF1, IKZF2, IRF1, IRF4, IRF6, JAZF1, JUN, JUNB, JUND, KDM5A, KLF12, KLF15, KLF3, KLF9, LHX4, LHX6, LHX8, MAFB, MAFF, MAFG, MEF2A, MEF2C, MEF2D, MEIS2, MNT, MSX2, MTF1, MXD3, MXI1, MYC, NFAT5, NFATC2, NFATC3, NFE2L1, NFE2L2, NFE2L3, NFIC, NFIL3, NFIX, NFKB2, NKX6-1, NR1D2, NR1H3, NR1I2, NR2F2, NR3C1, NR5A2, NRF1, PATZ1, PAX3, PAX6, PAX8, PBX3, PHF8, PITX1, PKNOX1, PKNOX2, PLAG1, POLI, POLR2A, POLR3G, POU3F2, POU6F1, PPARA, PRDM15, PRRX1, RAD21, RARA, RARB, RARG, RBBP5, RCOR1, REL, RELB, REST, RFX1, RFX3, RFX5, RFX7, RFXAP, RUNX1, RXRA, RXRB, SHOX2, SIX1, SIX2, SMAD4, SMARCA4, SOX10, SOX11, SOX13, SOX2, SOX21, SOX4, SOX6, SP1, SP3, SP4, SP9, SPIB, SREBF2, SRF, STAT1, STAT5A, TAF1, TAF7, TBL1XR1, TBP, TBX15, TBX18, TCF12, TCF3, TCF7L2, TEAD3, TEAD4, TEF, TF, TFAP2A, TFDP2, TFEB, TFF3, TRPS1, UBP1, UQCRB, USF1, USF2, VAX2, VDR, YY1, YY2, ZBTB14, ZBTB33, ZBTB35, ZBTB6, ZEB1, ZFP30, ZFP64, ZMIZ1, ZNF133, ZNF134, ZNF148, ZNF30, ZNF418, ZNF425, ZNF471, ZNF521, ZNF543, ZNF565, ZNF585B, ZNF586, ZNF607, ZNF66, ZNF671, ZNF677, ZNF710, ZNF714, ZNF792, ZNF823, ZNF841, ZNF92, ZSCAN25, ZXDA

Column: fphys-13-993478.nxml--Gene_id
Caption: SPOCK3. Neurodevelopment-related genes, such as ST8SIA1 and MAP1B, were also significantly expressed in odontoblasts (**Table 1**)  The top 20 genes in odontoblastsTRPM7SLC12A2ST8SIA1MAP1BSPOCK3SEMA3ECLUPTPRKGNAI1DTNBP1PHEXMMP20NESWISP1FEZ2DMP1COL27A1SORBS2SCINGPC3
Genes (20): CCN4, CLU, COL27A1, DMP1, DTNBP1, FEZ2, GNAI1, GPC3, MAP1B, MMP20, NES, PHEX, PTPRK, SCIN, SEMA3E, SLC12A2, SORBS2, SPOCK3, ST8SIA1, TRPM7
